Paper: PMC11373091
Source: Rummagene, which extracts columns of genes from supplementary tables. Genes are given as human symbols even where the study used another organism, and not in the table's order.

Column: 12879_2024_Article_9815.nxml-Table_1-Gene
Genes (5): CGAS, IFNB1, IRF3, STING1, TBK1
